Source: Rummagene, which extracts columns of genes from supplementary tables. Genes are given as human symbols even where the study used another organism, and not in the table's order.

Genes (11): ATP6V1B2, CEPT1, GCLM, GPI, ME1, NME1, PAFAH1B1, PANK2, PCCA, SLC7A7, UPP1
Column: pcbi.1006760.s001.xlsx-Human-Unnamed_1
Caption: Materials and Methods section using mouse and human expression data. We identified deregulated genes (**S1**)  Differentially expressed genes for human and mouse expression data.(XLSX)  Click here for additional data file

Genes (17): ACHE, ALOX12B, B3GNT7, CHST6, DGKZ, DNMT3B, GAL3ST1, HAGHL, HS6ST1, HSD17B7, MVD, PGGHG, PIGZ, PLCH1, SLC26A11, SLC26A7, SLC34A1
Column: pcbi.1006760.s001.xlsx-Human-Unnamed_2

Genes (27): ACHE, ALOX12B, ATP6V1B2, B3GNT7, CEPT1, CHST6, DGKZ, DNMT3B, GAL3ST1, GCLM, GPI, HAGHL, HS6ST1, HSD17B7, ME1, MVD, NME1, PAFAH1B1, PANK2, PCCA, PGGHG, PIGZ, PLCH1, SLC26A11, SLC26A7, SLC34A1, SLC7A7
Column: pcbi.1006760.s001.xlsx-Human-Unnamed_3

Genes (159): ABCC1, ABCC4, ABCC5, ACSL4, ADCY3, ADCY7, ADSS1, ADSS2, AGPAT4, AKR1B1, ALDH1A1, ALDH1A3, ALDOB, AMPD3, ASAH1, ASS1, ATP1B1, ATP1B3, ATP2B1, ATP6V1H, ATP8A1, B3GALNT1, B3GALT5, B3GNT3, B3GNT5, BAAT, BCAT1, BHMT, BLVRA, CA12, CERK, CH25H, CHKA, CHST11, CHST4, CHSY1, CKB, CSGALNACT1, CSGALNACT2, CTPS2, CYBRD1, CYP1B1, CYP7B1, DCK, DGKA, DGKH, DLST, DPYSL2, DPYSL3, ENO2, ENPP2, FUT8, GALNT11, GALNT12, GALNT3, GALNT7, GCLM, GDA, GFPT2, GGT5, GLS, GPD2, GPT2, GUCY1A1, GUCY1A2, GUCY1B1, HEXB, HK1, HKDC1, HMGCLL1, HNMT, HSD17B2, IDO1, INPP4A, INPP4B, INPP5D, IP6K2, ITPKB, LDHB, LPL, MAT2B, ME3, MGAT4A, MGAT5, MOXD1, MTHFD2, MTMR3, MTR, NT5C3A, OTC, OXCT1, PAFAH1B1, PAPSS1, PDE10A, PDE1A, PDE3A, PDE4B, PDE4D, PDE5A, PDE7A, PDE7B, PFKFB3, PFKM, PFKP, PHYH, PIGL, PIK3C3, PIK3CA, PIK3CG, PIP4K2A, PLA2G4A, PLA2G5, PLA2G7, PLCB4, PLCE1, PLCG1, PLCG2, PLD1, PLPP2, PTEN, PTGDS, PTGIS, PTGS2, SETDB2, SLC12A2, SLC12A6, SLC17A4, SLC1A3, SLC1A5, SLC20A1, SLC24A3, SLC25A12, SLC25A27, SLC28A3, SLC2A12, SLC2A3, SLC2A9, SLC34A2, SLC4A4, SLC4A7, SLC5A1, SLC6A11, SLC6A6, SLC7A6, SLC8A1, SLC9A1, SLCO2A1, SLCO3A1, SOD3, SPTLC1, SPTLC2, SYNJ1, SYNJ2, TRDMT1, TUSC3, UGCG, UPP1, UST, XYLT1
Column: pcbi.1006760.s001.xlsx-Human-Unnamed_4

Genes (325): ABAT, ABCA1, ABCC1, ABCC4, ABCC5, ACSL1, ACSL4, ADCY1, ADCY10, ADCY3, ADCY7, ADK, ADSS1, ADSS2, AGL, AGPAT2, AGPAT3, AGPAT4, AGXT, AK7, AKR1B1, ALAD, ALDH1A1, ALDH1A3, ALDH4A1, ALDOB, ALG3, ALG8, ALOX12B, ALPG, ALPL, AMPD3, ANPEP, AOX1, APRT, ASAH1, ASRGL1, ASS1, ATIC, ATP1B1, ATP1B3, ATP2B1, ATP4B, ATP6V0D1, ATP6V1H, ATP8A1, B3GALNT1, B3GALT5, B3GNT3, B3GNT4, B3GNT5, B3GNT7, B3GNT8, B4GALT3, BAAT, BCAT1, BHMT, BLVRA, BPGM, CA12, CA13, CA4, CA5A, CBS, CERK, CH25H, CHKA, CHST11, CHST13, CHST4, CHSY1, CHSY3, CKB, CNDP1, COX5B, COX6A2, CPT1C, CSGALNACT1, CSGALNACT2, CTPS2, CYBRD1, CYC1, CYP1A2, CYP1B1, CYP21A2, CYP7B1, DCK, DGAT1, DGKA, DGKH, DGKZ, DHCR7, DLST, DOLPP1, DPAGT1, DPYS, DPYSL2, DPYSL3, DTYMK, EBP, ECI1, ENO2, ENPP1, ENPP2, EXT2, FADS1, FDPS, FLAD1, FPGS, FUT8, GALK2, GALNT11, GALNT12, GALNT14, GALNT2, GALNT3, GALNT7, GART, GCLM, GDA, GFPT1, GFPT2, GGH, GGT5, GLDC, GLRX, GLS, GLUD1, GMPPA, GMPPB, GNE, GPAA1, GPD2, GPT2, GPX2, GUCY1A1, GUCY1A2, GUCY1B1, HEXB, HK1, HK3, HKDC1, HMGCLL1, HNMT, HS6ST1, HS6ST2, HSD17B2, IDH2, IDO1, IMPA2, INPP4A, INPP4B, INPP5D, IP6K2, ITPKB, KHK, LCAT, LDHB, LDHD, LIPC, LPL, LSS, MAN1A2, MAOA, MAT1A, MAT2B, MDH2, ME3, MGAT2, MGAT4A, MGAT5, MMAA, MOXD1, MPI, MTHFD2, MTMR3, MTR, MVD, NAGS, NDUFA11, NDUFA9, NDUFB9, NDUFS2, NDUFS3, NDUFS6, NDUFV2, NEU1, NEU4, NNMT, NPR1, NSDHL, NT5C3A, NUDT5, OPLAH, OTC, OXCT1, P4HB, PAFAH1B1, PAPSS1, PAPSS2, PC, PCBD1, PCCA, PDE10A, PDE1A, PDE2A, PDE3A, PDE4B, PDE4D, PDE5A, PDE7A, PDE7B, PDXK, PFAS, PFKFB3, PFKM, PFKP, PGD, PHYH, PIGL, PIGP, PIK3C3, PIK3CA, PIK3CG, PIP4K2A, PLA2G2E, PLA2G4A, PLA2G5, PLA2G7, PLCB3, PLCB4, PLCE1, PLCG1, PLCG2, PLD1, PLPBP, PLPP2, PMM2, PMVK, PNMT, PNP, PPA1, PRDX2, PRDX3, PRPS1, PSPH, PTDSS1, PTDSS2, PTEN, PTGDS, PTGIS, PTGS2, PYCR1, RBKS, RDH16, RPN1, SEC11C, SETDB2, SHMT1, SHMT2, SLC12A2, SLC12A6, SLC13A3, SLC13A5, SLC17A4, SLC1A3, SLC1A5, SLC20A1, SLC22A3, SLC23A1, SLC24A3, SLC25A12, SLC25A20, SLC25A27, SLC26A1, SLC27A2, SLC28A3, SLC29A2, SLC2A10, SLC2A12, SLC2A13, SLC2A3, SLC2A6, SLC2A9, SLC33A1, SLC34A2, SLC35C1, SLC38A4, SLC3A2, SLC43A1, SLC4A2, SLC4A4, SLC4A7, SLC5A1, SLC5A10, SLC5A12, SLC5A2, SLC5A6, SLC6A11, SLC6A5, SLC6A6, SLC6A9, SLC7A3, SLC7A6, SLC8A1, SLC9A1, SLCO2A1, SLCO3A1, SOD3, SPTLC1, SPTLC2, ST3GAL2, SUOX, SYNJ1, SYNJ2, TALDO1, THNSL1, TKT, TKTL2, TRDMT1, TUSC3, TXNRD2, UGCG, UST, XYLT1
Column: pcbi.1006760.s001.xlsx-Human-Unnamed_5

Genes (483): AACS, ABAT, ABCA1, ABCC1, ABCC4, ABCC5, ACACB, ACADS, ACAT1, ACAT2, ACLY, ACO1, ACOT2, ACOT8, ACP2, ACSL1, ACSL4, ACSS2, ADCY1, ADCY10, ADCY3, ADCY7, ADK, ADSS1, ADSS2, AGL, AGMAT, AGPAT2, AGPAT3, AGPAT4, AGXT, AGXT2, AHCY, AK1, AK7, AKR1B1, ALAD, ALDH18A1, ALDH1A1, ALDH1A3, ALDH4A1, ALDOB, ALDOC, ALG2, ALG3, ALG5, ALG8, ALOX12B, ALPG, ALPL, AMPD2, AMPD3, ANPEP, AOC2, AOX1, APRT, ARSB, ASAH1, ASRGL1, ASS1, ATIC, ATP1B1, ATP1B3, ATP2B1, ATP4B, ATP6V0B, ATP6V0D1, ATP6V1A, ATP6V1H, ATP8A1, B3GALNT1, B3GALT5, B3GNT3, B3GNT4, B3GNT5, B3GNT7, B3GNT8, B4GALT1, B4GALT2, B4GALT3, BAAT, BCAT1, BHMT, BLVRA, BPGM, CA12, CA13, CA4, CA5A, CAD, CBS, CD38, CDO1, CERK, CH25H, CHKA, CHPF, CHST11, CHST13, CHST4, CHSY1, CHSY3, CKB, CKM, CNDP1, COASY, COQ6, COX5B, COX6A1, COX6A2, CPOX, CPT1C, CRAT, CSGALNACT1, CSGALNACT2, CTPS2, CYBRD1, CYC1, CYP1A2, CYP1B1, CYP21A2, CYP27A1, CYP27B1, CYP2D6, CYP2E1, CYP51A1, CYP7B1, DBH, DCK, DGAT1, DGAT2, DGKA, DGKH, DGKZ, DHCR24, DHCR7, DHODH, DLST, DNMT3B, DOLPP1, DPAGT1, DPYS, DPYSL2, DPYSL3, DTYMK, EBP, ECH1, ECI1, ENO2, ENPP1, ENPP2, EXT2, EXTL3, FADS1, FADS2, FBP2, FDFT1, FDPS, FECH, FH, FLAD1, FPGS, FUT8, GALK1, GALK2, GALNT11, GALNT12, GALNT14, GALNT2, GALNT3, GALNT7, GAMT, GART, GBE1, GCAT, GCDH, GCLM, GCNT2, GDA, GFPT1, GFPT2, GFUS, GGH, GGT5, GLDC, GLO1, GLRX, GLS, GLUD1, GMPPA, GMPPB, GNE, GPAA1, GPAM, GPD2, GPT2, GPX2, GSS, GSTZ1, GUCY1A1, GUCY1A2, GUCY1B1, H6PD, HAGHL, HAO2, HEXB, HK1, HK3, HKDC1, HMGCLL1, HMGCR, HMGCS1, HNMT, HS6ST1, HS6ST2, HSD17B10, HSD17B2, HSD17B4, HSD17B7, HSD3B7, IDH2, IDH3G, IDI1, IDO1, IMPA2, INPP4A, INPP4B, INPP5D, IP6K2, ITPKB, KHK, LCAT, LDHA, LDHB, LDHD, LIPC, LIPG, LPL, LSS, MAN1A1, MAN1A2, MAN2A1, MAOA, MAT1A, MAT2B, MCAT, MCCC2, MDH2, ME3, MGAT1, MGAT2, MGAT4A, MGAT5, MMAA, MOGS, MOXD1, MPI, MTHFD2, MTMR3, MTR, MVD, MVK, NADK, NAGLU, NAGS, NANS, NDST1, NDUFA11, NDUFA9, NDUFAB1, NDUFB7, NDUFB9, NDUFS1, NDUFS2, NDUFS3, NDUFS6, NDUFS7, NDUFS8, NDUFV2, NEU1, NEU4, NME4, NNMT, NOS1, NPR1, NSDHL, NT5C3A, NUDT5, OPLAH, OTC, OXCT1, P4HB, PAFAH1B1, PAICS, PAPSS1, PAPSS2, PC, PCBD1, PCCA, PDE10A, PDE11A, PDE1A, PDE2A, PDE3A, PDE4B, PDE4C, PDE4D, PDE5A, PDE7A, PDE7B, PDHX, PDXK, PEMT, PFAS, PFKFB3, PFKM, PFKP, PGD, PGLS, PGM1, PGM3, PHGDH, PHYH, PIGL, PIGP, PIGV, PIK3C2B, PIK3C3, PIK3CA, PIK3CG, PIP4K2A, PLA2G12A, PLA2G2E, PLA2G4A, PLA2G5, PLA2G7, PLCB3, PLCB4, PLCE1, PLCG1, PLCG2, PLD1, PLOD1, PLOD3, PLPBP, PLPP2, PMM2, PMVK, PNMT, PNP, PNPO, PPA1, PPAT, PRDX1, PRDX2, PRDX3, PRPS1, PSAT1, PSPH, PTDSS1, PTDSS2, PTEN, PTGDS, PTGIS, PTGS2, PYCR1, PYCR3, RBKS, RDH11, RDH16, RPN1, RPN2, RWDD2A, SC5D, SCLY, SDHB, SEC11C, SEPHS1, SETDB2, SGPP1, SHMT1, SHMT2, SI, SLC12A2, SLC12A6, SLC13A2, SLC13A3, SLC13A5, SLC14A2, SLC17A4, SLC17A5, SLC19A3, SLC1A1, SLC1A3, SLC1A4, SLC1A5, SLC20A1, SLC22A2, SLC22A3, SLC23A1, SLC24A3, SLC25A11, SLC25A12, SLC25A13, SLC25A20, SLC25A27, SLC26A1, SLC27A2, SLC28A3, SLC29A2, SLC2A10, SLC2A12, SLC2A13, SLC2A3, SLC2A6, SLC2A9, SLC33A1, SLC34A1, SLC34A2, SLC35A2, SLC35C1, SLC35D1, SLC38A4, SLC3A2, SLC43A1, SLC46A1, SLC4A2, SLC4A4, SLC4A7, SLC5A1, SLC5A10, SLC5A12, SLC5A2, SLC5A5, SLC5A6, SLC6A11, SLC6A5, SLC6A6, SLC6A7, SLC6A9, SLC7A3, SLC7A6, SLC7A9, SLC8A1, SLC9A1, SLC9A7, SLCO2A1, SLCO3A1, SOD3, SPCS2, SPCS3, SPR, SPTLC1, SPTLC2, SQLE, SRM, ST3GAL2, ST3GAL5, ST3GAL6, ST6GAL1, ST6GALNAC5, STARD3, SUOX, SYNJ1, SYNJ2, TALDO1, TCIRG1, THNSL1, TKT, TKTL2, TPO, TRDMT1, TUSC3, TXNRD2, UCP1, UGCG, UGDH, UMPS, UQCRC1, UROD, UST, XYLB, XYLT1
Column: pcbi.1006760.s001.xlsx-Human-Unnamed_6

Genes (136): ABCC1, ABCC4, ABCC5, ACSL4, ADCY3, ADCY7, AGPAT4, ALDH1A1, ALDH1A3, ALDOB, ASPA, ASS1, ATP10A, ATP1B1, ATP1B3, ATP8A1, B3GALNT1, B3GALT5, B3GNT3, B3GNT5, BCAT1, BHMT, BLVRA, CERK, CH25H, CHST11, CHST3, CHST4, CHSY1, CKB, CPS1, CSGALNACT1, CYBRD1, CYP11A1, CYP7B1, DGKA, DGKH, DPYSL2, DPYSL3, ENO2, ENPP2, FBP1, FUT8, GAL3ST1, GALNT11, GALNT12, GALNT3, GALNT7, GFPT2, GGT5, GLS, GLS2, GPT2, GUCY1A1, GUCY1A2, GUCY1B1, HAS2, HGD, HK1, HK2, HKDC1, HMGCLL1, HPGDS, INPP4A, INPP4B, INPP5D, IP6K2, ITPKB, LDHB, ME3, MGAT4A, MOXD1, MTHFD2, MTR, NDUFA1, OTC, OXCT1, PAH, PAPSS1, PDE10A, PDE1A, PDE3A, PDE4B, PDE4D, PDE5A, PDE7A, PDE7B, PFKFB3, PFKM, PFKP, PGGHG, PIGG, PIK3CG, PIP4K2A, PIP5K1B, PLA2G7, PLCB4, PLCE1, PLCG1, PLCG2, PLCH1, PLD1, PLD2, PLPP2, PTGDS, PTGIS, PTGS2, SLC10A2, SLC12A2, SLC12A6, SLC17A4, SLC20A1, SLC24A3, SLC25A12, SLC28A3, SLC2A12, SLC2A3, SLC2A9, SLC34A2, SLC3A1, SLC4A4, SLC4A5, SLC4A7, SLC5A1, SLC6A11, SLC6A6, SLCO2A1, SLCO3A1, SOD3, SYNJ2, TPH1, TUSC3, UGCG, UPP1, UST, XYLT1
Column: pcbi.1006760.s001.xlsx-Human-Unnamed_7

Genes (228): ABAT, ABCA1, ABCC3, ACAA1, ACACB, ACADS, ACAT1, ACOT8, ACP2, ADK, AGL, AGMAT, AGPAT2, AGXT2, AHCY, AK1, ALDH18A1, ALDH4A1, ALG2, ALG3, ALG5, ALG8, ALPL, ANPEP, AOX1, ARSB, ATIC, ATP5F1A, ATP6V0B, ATP6V0D1, ATP6V1A, B4GALT1, B4GALT3, BPGM, CA13, CA5A, CAD, CDA, CEPT1, CNDP1, COASY, COQ6, COX7A2, CRAT, CRLS1, CYP21A2, CYP2E1, DAD1, DBH, DBT, DDC, DGAT1, DGAT2, DGUOK, DHCR24, DHODH, DOLPP1, DPAGT1, DPYD, ECI1, ENO1, ENPP1, EXTL3, FECH, FH, FLAD1, FPGS, GALK1, GALK2, GALNT2, GART, GBE1, GCNT2, GFPT1, GFUS, GGH, GLRX, GLUD1, GMPPA, GMPPB, GNE, GNPNAT1, GPI, GPX1, GPX2, GSS, H6PD, HAO2, HK3, HS3ST3B1, HSD17B10, HSD17B4, HSD17B7, HSD3B7, IDH2, IDH3G, IMPA2, IP6K3, KDSR, KHK, LCAT, LDHA, LIPC, LIPG, MAN1A1, MAN1A2, MAN2A1, MANSC1, MAOA, MCAT, MCCC2, MDH2, ME1, MGAT1, MGAT2, MMAA, MOGS, MPI, NADK, NANS, NDST1, NDUFA11, NDUFA9, NDUFAB1, NDUFB7, NDUFB9, NDUFS1, NDUFS2, NDUFS3, NDUFS6, NDUFS8, NDUFV1, NDUFV2, NEU1, NEU4, NME4, NNMT, NSDHL, NUDT5, P4HB, PAICS, PAPSS2, PC, PCCA, PDE11A, PDHX, PDXK, PFAS, PGD, PGK1, PGM1, PGM3, PHGDH, PIGM, PLOD1, PLOD3, PLPBP, PMM2, PMVK, PNPO, PPA1, PPAT, PRDX1, PRDX2, PRDX3, PRPS1, PSAT1, PSPH, PTDSS1, RBKS, RDH11, RPN1, RPN2, RWDD2A, SCLY, SDHB, SEC11C, SETD7, SGPP1, SHMT1, SHMT2, SLC13A3, SLC13A5, SLC17A5, SLC1A1, SLC1A4, SLC20A2, SLC22A3, SLC23A1, SLC25A11, SLC25A13, SLC25A16, SLC25A5, SLC27A2, SLC2A10, SLC2A13, SLC33A1, SLC35A2, SLC35B4, SLC35C1, SLC35D1, SLC38A4, SLC3A2, SLC43A1, SLC46A1, SLC4A2, SLC5A6, SLC6A9, SLC9A8, SPCS2, SPCS3, SPR, SRM, ST3GAL2, ST3GAL5, ST3GAL6, ST6GAL1, TALDO1, TCIRG1, TKT, TPI1, TXNRD2, UCK2, UGDH, UMPS, UQCR10, UQCRFS1, UROD
Column: pcbi.1006760.s001.xlsx-Human-Unnamed_8

Genes (363): ABAT, ABCA1, ABCC1, ABCC3, ABCC4, ABCC5, ACAA1, ACACB, ACADS, ACAT1, ACOT8, ACP2, ACSL4, ADCY3, ADCY7, ADK, AGL, AGMAT, AGPAT2, AGPAT4, AGXT2, AHCY, AK1, ALDH18A1, ALDH1A1, ALDH1A3, ALDH4A1, ALDOB, ALG2, ALG3, ALG5, ALG8, ALPL, ANPEP, AOX1, ARSB, ASPA, ASS1, ATIC, ATP10A, ATP1B1, ATP1B3, ATP5F1A, ATP6V0B, ATP6V0D1, ATP6V1A, ATP8A1, B3GALNT1, B3GALT5, B3GNT3, B3GNT5, B4GALT1, B4GALT3, BCAT1, BHMT, BLVRA, BPGM, CA13, CA5A, CAD, CDA, CEPT1, CERK, CH25H, CHST11, CHST3, CHST4, CHSY1, CKB, CNDP1, COASY, COQ6, COX7A2, CPS1, CRAT, CRLS1, CSGALNACT1, CYBRD1, CYP11A1, CYP21A2, CYP2E1, CYP7B1, DAD1, DBH, DBT, DDC, DGAT1, DGAT2, DGKA, DGKH, DGUOK, DHCR24, DHODH, DOLPP1, DPAGT1, DPYD, DPYSL2, DPYSL3, ECI1, ENO1, ENO2, ENPP1, ENPP2, EXTL3, FBP1, FECH, FH, FLAD1, FPGS, FUT8, GAL3ST1, GALK1, GALK2, GALNT11, GALNT12, GALNT2, GALNT3, GALNT7, GART, GBE1, GCNT2, GFPT1, GFPT2, GFUS, GGH, GGT5, GLRX, GLS, GLS2, GLUD1, GMPPA, GMPPB, GNE, GNPNAT1, GPI, GPT2, GPX1, GPX2, GSS, GUCY1A1, GUCY1A2, GUCY1B1, H6PD, HAO2, HAS2, HGD, HK1, HK2, HK3, HKDC1, HMGCLL1, HPGDS, HS3ST3B1, HSD17B10, HSD17B4, HSD17B7, HSD3B7, IDH2, IDH3G, IMPA2, INPP4A, INPP4B, INPP5D, IP6K2, IP6K3, ITPKB, KDSR, KHK, LCAT, LDHA, LDHB, LIPC, LIPG, MAN1A1, MAN1A2, MAN2A1, MANSC1, MAOA, MCAT, MCCC2, MDH2, ME1, ME3, MGAT1, MGAT2, MGAT4A, MMAA, MOGS, MOXD1, MPI, MTHFD2, MTR, NADK, NANS, NDST1, NDUFA1, NDUFA11, NDUFA9, NDUFAB1, NDUFB7, NDUFB9, NDUFS1, NDUFS2, NDUFS3, NDUFS6, NDUFS8, NDUFV1, NDUFV2, NEU1, NEU4, NME4, NNMT, NSDHL, NUDT5, OTC, OXCT1, P4HB, PAH, PAICS, PAPSS1, PAPSS2, PC, PCCA, PDE10A, PDE11A, PDE1A, PDE3A, PDE4B, PDE4D, PDE5A, PDE7A, PDE7B, PDHX, PDXK, PFAS, PFKFB3, PFKM, PFKP, PGD, PGGHG, PGK1, PGM1, PGM3, PHGDH, PIGG, PIGM, PIK3CG, PIP4K2A, PIP5K1B, PLA2G7, PLCB4, PLCE1, PLCG1, PLCG2, PLCH1, PLD1, PLD2, PLOD1, PLOD3, PLPBP, PLPP2, PMM2, PMVK, PNPO, PPA1, PPAT, PRDX1, PRDX2, PRDX3, PRPS1, PSAT1, PSPH, PTDSS1, PTGDS, PTGIS, PTGS2, RBKS, RDH11, RPN1, RPN2, RWDD2A, SCLY, SDHB, SEC11C, SETD7, SGPP1, SHMT1, SHMT2, SLC10A2, SLC12A2, SLC12A6, SLC13A3, SLC13A5, SLC17A4, SLC17A5, SLC1A1, SLC1A4, SLC20A1, SLC20A2, SLC22A3, SLC23A1, SLC24A3, SLC25A11, SLC25A12, SLC25A13, SLC25A16, SLC25A5, SLC27A2, SLC28A3, SLC2A10, SLC2A12, SLC2A13, SLC2A3, SLC2A9, SLC33A1, SLC34A2, SLC35A2, SLC35B4, SLC35C1, SLC35D1, SLC38A4, SLC3A1, SLC3A2, SLC43A1, SLC46A1, SLC4A2, SLC4A4, SLC4A5, SLC4A7, SLC5A1, SLC5A6, SLC6A11, SLC6A6, SLC6A9, SLC9A8, SLCO2A1, SLCO3A1, SOD3, SPCS2, SPCS3, SPR, SRM, ST3GAL2, ST3GAL5, ST3GAL6, ST6GAL1, SYNJ2, TALDO1, TCIRG1, TKT, TPH1, TPI1, TUSC3, TXNRD2, UCK2, UGCG, UGDH, UMPS, UQCR10, UQCRFS1, UROD, UST, XYLT1
Column: pcbi.1006760.s001.xlsx-Human-Unnamed_9

Paper: PMC6493771
